Paper: PMC11239544
Source: Rummagene, which extracts columns of genes from supplementary tables. Genes are given as human symbols even where the study used another organism, and not in the table's order.

Column: Table_1.xlsx-1_PCOS-sporadic_miscarriage-Unnamed_7; Table_1.xlsx-2_PCOS-GDM-Unnamed_7; Table_1.xlsx-3_PCOS-hypertensive_of_pregnan-Unnamed_7; Table_1.xlsx-4_PCOS-gestational_hypertensio-Unnamed_7; Table_1.xlsx-5_PCOS-PE-Unnamed_7; and 11 more
Genes (11): AOPEP DENND1A ERBB3 ERBB4 FSHB KRR1 NEIL2 PLGRKT THADA TOX3 ZBTB16
